Paper: PMC12021889
Source: Rummagene, which extracts columns of genes from supplementary tables. Genes are given as human symbols even where the study used another organism, and not in the table's order.

Column: S2056472424008706sup002.docx-4-S1
Genes (13): RPS13 RPS15 RPS16 RPS17 RPS18 RPS19 RPS20 RPS21 RPS23 RPS24 RPS25 RPS26 RPS5

Column: S2056472424008706sup002.docx-9-Search_ID_1
Genes (14): PSMD1 RPS13 RPS15 RPS16 RPS17 RPS18 RPS19 RPS20 RPS21 RPS23 RPS24 RPS25 RPS26 RPS5
